Paper: PMC8749770
Source: Rummagene, which extracts columns of genes from supplementary tables. Genes are given as human symbols even where the study used another organism, and not in the table's order.

Column: copd-17-65.nxml--Genes_Differentially_Expressed_in_Present_Study
Caption: As summarized in **Tables 2**  Categorical List of Genes Showing Differential Expression in the Monocytes Isolated from COPD (COPD Smokers and COPD Ex-Smokers) and Control (Control Smokers and Control Never Smokers) SubjectsARMC6SLC4A8TMEM30BGABRG2MLLT4SLC6A14VLDLRTRIM60ABHD12PEX6GFM1
Genes (11): ABHD12 AFDN ARMC6 CDC50B GABRG2 GFM1 PEX6 SLC4A8 SLC6A14 TRIM60 VLDLR
